Paper: PMC6183347
Source: Rummagene, which extracts columns of genes from supplementary tables. Genes are given as human symbols even where the study used another organism, and not in the table's order.

Column: oncotarget-09-34122.nxml--P
Caption: to analyze differentially expressed genes. Compared with control cells, downregulated genes in the irradiated SJ-GBM**2**  Downregulated genes of selected enriched gene ontology categories following irradiation of SJ-GBM2 cells are shown based on sets of statistically significant changes (P < 0.05)4.90E-03EDIL3EPHA4F11RL1CAMSPOCK1TNFAIP6ALCAMADGRB1BCAMCDH3CDH8COL5A1COL8A1CNTN2CNTN4CNTNAP3EMP2FAPLGALS3BPITGA11ITGA9LAMA3PTPRKROBO2TNC1.30E-04DAB2IPFGD4KLF11ARHGEF16ARHGEF4TNFRSF8ALDH1A2EEF1A2GALING2IFIT2IRF5JMYNGFRPNMA2PAWRSTK34.10E-02CD33DLC1RERGCHD5F2RIRF1IL1BLDOC1LIFMEG3SLIT31.20E-03TIMP4A2MCSTACST6IL1R1RYR1SERPINA1SERPINA5SERPINE1
Genes (61): A2M ADGRB1 ALCAM ALDH1A2 ARHGEF16 ARHGEF4 BCAM CD33 CDH3 CDH8 CHD5 CNTN2 CNTN4 CNTNAP3 COL5A1 COL8A1 CST6 CSTA DAB2IP DLC1 EDIL3 EEF1A2 EMP2 EPHA4 F11R F2R FAP FGD4 GAL IFIT2 IL1B IL1R1 ING2 IRF1 IRF5 ITGA11 ITGA9 JMY KLF11 L1CAM LAMA3 LDOC1 LGALS3BP LIF NGFR PAWR PNMA2 PTPRK RERG ROBO2 RYR1 SERPINA1 SERPINA5 SERPINE1 SLIT3 SPOCK1 STK3 TIMP4 TNC TNFAIP6 TNFRSF8

Column: oncotarget-09-34122-s005.docx-0-Gene_symbol
Caption: factor and negative regulation of apoptotic process (Table 1 and Supplementary Table 2, and **Supplementary Table 4**)
Genes (102): ADAM28 ADAMTS12 ADAMTS14 ADAMTS5 ADAMTS9 AIM2 AREG ASCL1 BCL2A1 BDH1 BMP2 BMP4 C3AR1 C5AR2 CCN2 CD74 CHI3L1 CITED1 COXFA4L3 CREG2 CRHBP CRYL1 CYB5R2 CYP26A1 CYP26B1 CYP2J2 CYP39A1 DCT DHRS2 DKK2 DLL1 DPP4 DUSP6 DYNAP EDN3 EGLN3 FFAR3 FGFR4 FOSL1 FXYD2 GBP5 GCNT2 GLDC GLRX GPM6A GPX3 GRK5 HMX2 HSDL2 HTRA1 HYAL3 ID1 ID2 INHBA KAZALD1 KCNJ11 KIT KRT16 LEF1 LIMS2 LOXL4 LUM ME3 MMP12 MMP17 MSX1 MSX2 NKX2-6 NPNT NTRK3 NTSR1 P3H2 PDX1 PGF PITX2 PPARGC1A PXDN RAC2 RSPO3 SARDH SGK1 SNCA SP6 SPR TACR1 TBX3 TCF7 THBS1 TLE1 TLE4 TLR4 TNFAIP3 TNFRSF11A TNIP3 TRMT9B UCP2 VAT1L VEGFB WFDC1 WNT10A WNT7B WT1

Column: oncotarget-09-34122-s004.xlsx-Sheet1-Gene
Caption: radiation responsive genes, 584 were upregulated and 608 were downregulated (Supplementary Tables 2 and **3**)
Genes (544): ABCG1 ABHD17C ABO ADAMTS16 ADAMTS6 ADAMTSL1 ADCY4 ADGRB1 ADGRG5 ADGRL2 ADGRV1 ADRA2C AFAP1 AFAP1L1 AGAP9 AHNAK AKAP13 AKAP6 ALCAM ALDH1A2 ALPK2 ALX1 ANGPT1 ANKDD1B ANKRD65 APBB1IP APOOL ARFGEF3 ARHGAP36 ARHGDIG ARHGEF16 ARHGEF4 ARRDC3 ARRDC4 ASAP1 ASPNAT B4GALNT1 B4GALNT3 BCAM BDP1 BLM BPIFC BST2 BTBD3 C16orf96 C1QL1 C1QL4 C2orf72 CACNA1H CACNA2D1 CACNB4 CACNG7 CACNG8 CAMK2N1 CASP4 CAV2 CCDC125 CCDC136 CCNJL CD33 CD70 CDH3 CDH8 CDK5R1 CDKN2AIP CEBPA CELF2 CELSR1 CEP85L CFI CHD5 CHMP4C CHRDL2 CHRM4 CHST1 CHST8 CHSY1 CLDN9 CLIC2 CLIC6 CMYA5 CNKSR2 CNMD CNOT6L CNTN2 CNTN4 CNTNAP3 CNTRL COL14A1 COL5A1 COL8A1 COL8A2 CPEB1 CPLX1 CPNE7 CPPED1 CPQ CRACD CRLF1 CRMP1 CRYBA2 CSPG4 CSPG5 CST6 CSTA CSTF2T CXCL16 CXCR4 CYP2S1 CYP4X1 DAB2IP DCLK1 DCTD DDX25 DDX60 DET1 DHRS3 DLC1 DMRT2 DNAH5 DNAJA4 DOCK4 DPYD DPYSL4 DPYSL5 DSP EBF1 EDIL3 EEF1A2 EFEMP1 EFHD1 EFNA2 EFNA5 EIF4E3 ELAPOR1 ELAVL3 ELK4 EMB EMID1 EMP2 ENPP2 EPCAM EPHA4 EPHB2 EPHB3 ERVMER34-1 ESRP1 EYA1 F11R F2R F2RL1 FAM110D FAM20C FAM91A1 FAP FAXDC2 FBLL1 FBLN1 FBLN2 FBXW2 FCHO2 FEM1B FES FEV FGD4 FGF13 FHL1 FMN2 FNDC10 FOXA2 FOXE1 FOXS1 FSD1L FSTL3 FZD7 GAL GALNT14 GARNL3 GATA4 GCNT4 GDF6 GFPT2 GOLGA1 GOLGA6L4 GPATCH2L GPR27 GRHL1 GRID1 GRIK5 GSC GSN GSTM3 GUCA1B H1-5 HCN1 HDAC9 HDGFL3 HELZ2 HEY2 HHIP HHIPL1 HLA-B HPCAL4 HRH2 HSPA1B HTR1D HUNK ICOSLG IFIT2 IGFBP2 IGFBPL1 IKZF3 IL1B IL1R1 IL2RB INA ING2 INSR INSYN1 IREB2 IRF1 IRF5 IRS2 IRX2 IRX4 ISLR2 ITGA11 ITGA9 JMY KANK4 KAT6A KBTBD11 KCNC3 KCNG1 KCNH1 KCNH6 KCNK12 KCNQ2 KCNS3 KCTD12 KDR KHDRBS3 KIAA0232 KIF26A KIF5A KLF11 KLF2 KLHDC8A KRABD2 KREMEN1 KRT86 L1CAM LAMA3 LAMP3 LDLRAD4 LDOC1 LGALS3BP LHX2 LIF LIMCH1 LIMS1 LIN7A LINGO1 LPL LRRC8D LRRK1 LTBP1 LTBP2 LYPLA1 MACROH2A2 MAGEB2 MAGEB6 MAGEC1 MAGEC2 MALL MAP1B MAP6 MAP7D2 MAPK4 MAPK8IP2 MCOLN3 MEGF11 MERTK METRNL MEX3B MGAT3 MGAT5B MIER2 MIER3 MKX MLC1 MLPH MMP13 MMP15 MMP16 MMP25 MMP9 MNMIP1 MNX1 MOB1B MSR1 MTX3 MVB12B MXRA8 MYH14 MYO1D MYO6 NALCN NEK6 NGFR NIBAN2 NKX2-4 NMNAT2 NNMT NOTCH3 NPAS3 NPTXR NRG1 NRG4 NTN1 ODAD2 OLFM1 OLFM3 OLFML2A ONECUT1 ONECUT2 OTUD1 OTUD6B PAG1 PAGE2 PALM PAPPA2 PAWR PCDH1 PCDH19 PCMTD1 PCSK1N PCSK6 PDE1C PDE4D PDIA2 PDK4 PDP1 PDPN PDZD4 PER3 PEX2 PHLPP1 PIEZO2 PIK3R1 PLAG1 PLCB2 PLEKHF2 PLEKHG1 PLEKHG4B PLXND1 PMEPA1 PNMA2 POP1 PPFIA2 PPM1E PPP2R2C PRR14L PRRT4 PRRX2 PTGDS PTPRB PTPRK PTPRO PXYLP1 RAB11FIP4 RAB14 RAB31 RASGEF1A RASGEF1B RASGRP2 RBM18 RBP7 RBPMS2 RC3H2 RDH16 RERG RFTN1 RGS7 RGS7BP RHOJ RIMS2 RIMS4 RNF182 ROBO2 RPP25 RTN1 RWDD4 RYR1 S100A6 S100P SACK1H SALL4 SAMD12 SAMD13 SCAPER SCN3B SCRG1 SDC2 SDCBP SDK2 SDR42E1 SEL1L SELENOP SEMA3C SERINC5 SERPINA1 SERPINA3 SERPINA5 SERPINE1 SFMBT1 SGCA SHLD1 SHROOM4 SIPA1L2 SLC13A5 SLC16A3 SLC27A2 SLC2A1 SLC60A1 SLC6A11 SLC6A15 SLCO2A1 SLIT3 SLX4IP SMC1B SNCG SORT1 SOX14 SOX18 SPINT1 SPOCK1 STARD9 STAT5A STK3 STK32A STOM STRA6 SULF2 SULT1C2 SULT1C4 SYBU SYCP2 SYDE2 SYNDIG1 SYNM SYT1 SYT7 TAC1 TBC1D2B TBX18 TCEA1 TENM2 TENM3 THSD4 TIE1 TIMP4 TLCD2 TLX3 TMED8 TMEM132D TMEM167A TMEM168 TMEM179 TMEM200C TMEM240 TNC TNFAIP6 TNFRSF10D TNFRSF8 TNRC6C TOX3 TPD52 TRABD2A TRANK1 TRAPPC11 TRIB1 TRIM55 TRIM7 TRIM71 TTBK1 UNC13A USP46 UTP23 VCPIP1 VPS13C VWC2 WIPF3 WWC3 YBX2 YTHDF3 ZBTB10 ZBTB20 ZBTB26 ZBTB34 ZBTB43 ZBTB6 ZC2HC1A ZFP69B ZFYVE16 ZNF121 ZNF135 ZNF141 ZNF285 ZNF337 ZNF347 ZNF391 ZNF404 ZNF423 ZNF429 ZNF441 ZNF449 ZNF454 ZNF469 ZNF501 ZNF528 ZNF572 ZNF573 ZNF610 ZNF623 ZNF626 ZNF665 ZNF677 ZNF681 ZNF682 ZNF704 ZNF724 ZNF726 ZNF732 ZNF736 ZNF737 ZNF774 ZNF793 ZNF880 ZNF90 ZSCAN18 ZSCAN31 ZSCAN9 ZYG11A

Column: oncotarget-09-34122-s003.xlsx-Sheet1-Gene
Caption: genes. Among these 1192 radiation responsive genes, 584 were upregulated and 608 were downregulated (**Supplementary Tables 2**)
Genes (505): ABCA13 ABCA4 ABCA7 ABCC8 ABHD11 ACOT11 ACP3 ACSF2 ADAM28 ADAMTS12 ADAMTS14 ADAMTS5 ADAMTS9 ADGRF4 ADRA1B AGBL2 AGXT AIG1 AIM2 ALK AMPD3 ANK1 ANKFN1 ANKK1 AP1M2 AQP3 AQP4 AREG ARHGAP29 ARL14 ARMCX6 ARMH4 ASB2 ASB5 ASCL1 ATP2B2 ATP5F1C ATP5F1D ATP8A1 ATP8B3 AVPI1 BAALC BAIAP2L2 BASP1 BCAN BCL2A1 BDH1 BEX3 BLACAT1 BMP2 BMP4 BSND C11orf96 C12orf56 C1orf94 C3AR1 C5AR2 C6orf132 CA8 CACNA1A CACNA1I CALB1 CALB2 CALCR CAP2 CASP10 CASQ1 CCDC13 CCDC74B CCDC80 CCN2 CD22 CD274 CD74 CD82 CDC42BPG CDH12 CELF4 CENPM CFAP43 CFAP77 CHI3L1 CHRNA1 CIBAR2 CIMAP3 CITED1 CKM CLDN3 CLDN6 CLMB CLXN CMKLR1 CMTM8 CNPY1 CNTN1 CNTNAP2 COL11A1 COL21A1 COL4A5 COMMD9 COX8A COXFA4L3 CPA2 CPNE4 CPO CRABP2 CREB3L3 CREG2 CRHBP CRYL1 CSRP2 CTLA4 CXADR CXCL14 CYB5R2 CYP26A1 CYP26B1 CYP2J2 CYP39A1 DAB1 DAPL1 DCT DCTN3 DDX28 DENND6B DGCR6L DHRS2 DKK1 DKK2 DLK1 DLL1 DLL3 DLX2 DLX3 DLX4 DMRT1 DMRT3 DNAAF3 DNAH7 DNAH9 DNAI1 DNAI3 DNAJC15 DNMBP DPCD DPP4 DSCAM DTNBP1 DUSP10 DUSP23 DUSP6 DYNAP DYNLT1 EAF2 ECHS1 EDN3 EGLN3 ELFN2 ELMOD1 ELSPBP1 EN2 ENHO EPHB6 EVPLL FAM131C FAM50B FAT3 FCER2 FFAR3 FGFR4 FIBCD1 FMN1 FREM2 FRMD5 FRMPD1 FRMPD4 FSTL4 FUOM FZD8 G0S2 GABRA3 GALNT10 GALNT18 GALNT5 GALNT6 GAMT GBP5 GCDH GCH1 GCNT2 GLDC GLRX GNA14 GNA15 GNAI1 GNG2 GOLT1A GPM6A GPX3 GRB14 GRIA3 GRIK3 GRK5 GUCY1A1 GUCY1B1 GYPC HAS1 HES6 HIF3A HMCN1 HMCN2 HMX2 HSDL2 HTR1F HTR7 HTRA1 HYDIN ID1 ID2 ID3 IFNE IL13RA2 IL1R2 IL1RAPL1 IL21R INHBA ITPRID2 KAZALD1 KCNJ11 KCNN1 KIAA0040 KIF6 KIT KLF14 KLF15 KRT16 KRT20 KYNU LAMB3 LAMP5 LARGE2 LAYN LCMT2 LEF1 LHFPL6 LHX1 LIMS2 LINGO2 LMCD1 LOXL4 LPAR3 LRFN5 LRRC15 LRRK2 LRRN3 LRRTM3 LSAMP LUM LYPD1 MAB21L4 MAMSTR MATN2 ME3 MGARP MICALL2 MICU3 MLKL MMP12 MMP17 MMRN1 MOSPD3 MPP1 MRAP2 MRPL57 MSX1 MSX2 MYO10 MYO7A MYOZ2 NCKAP5 NDN NDNF NEFM NETO1 NFIA NIM1K NINJ2 NKX2-6 NLGN1 NLGN4X NLGN4Y NME5 NPNT NPTX1 NPY NR2F1 NRL NRN1 NTNG1 NTNG2 NTRK3 NTSR1 NUDT18 OCIAD2 OLFML3 OPCML OPN4 OTULINL OXGR1 P2RX6 P3H2 PABPC4L PALMD PAPSS2 PCDH17 PCDH18 PCDH7 PCDH9 PDE1B PDK2 PDX1 PDZRN3 PDZRN4 PGBD5 PGF PGM2 PHYHIPL PIH1D1 PIN1 PITX2 PKIB PKP2 PLA2G7 PLAC1 PLPPR4 PMEL POTEF POU2F3 PPARG PPARGC1A PPFIA4 PPM1J PPP1R1B PPP1R1C PPP2R2B PPP2R5B PRADC1 PRDM5 PREX1 PRR16 PRRG2 PTGES PXDN QPRT QRFPR RAB3A RAC2 RAP1GAP2 RAP2B RASAL1 RASD2 RASL11A RASSF7 REEP6 REPIN1 RGS1 RGS14 RGS2 RGS4 RGS5 RGS9 RNF150 RRH RSPO3 RTL1 S100A16 S1PR1 SARDH SARS2 SAT1 SCARA3 SCFD2 SEC24D SECTM1 SELENBP1 SELPLG SERP2 SERPINB7 SERPINF1 SERPINI1 SFXN2 SGK1 SIX6 SLAMF7 SLC14A2 SLC16A9 SLC24A3 SLC2A13 SLC30A3 SLC32A1 SLC35F3 SLC37A1 SLC37A4 SLC6A17 SLC7A8 SLC8A3 SLC9A9 SMCO4 SMIM10L2A SMYD3 SNCA SNCB SNRPA SNX32 SORBS2 SORL1 SOX2 SP6 SP7 SP9 SPATA4 SPATC1L SPHKAP SPNS3 SPOCD1 SPON1 SPR SPRED3 SPRY1 SPTSSB SQOR ST6GALNAC5 ST8SIA4 STC1 STXBP2 STXBP5L SUCNR1 SUFU SYT13 TAC3 TACR1 TACR3 TAFA3 TAGLN3 TBC1D10C TBX21 TBX3 TCAF2 TCF7 TCHH TCP11 TEX15 TFPI TFPI2 THBD THBS1 TIAM2 TLE1 TLE4 TLR4 TMEM108 TMEM134 TMEM215 TMEM37 TMEM47 TMEM86A TMTC4 TNFAIP3 TNFRSF11A TNFRSF19 TNIP3 TNS1 TOGARAM2 TRIB2 TRMT9B TRPM8 TSPAN10 TSPAN11 TSPAN13 TSPAN15 TXLNB UBE2QL1 UCP1 UCP2 UQCR11 UROS VAT1L VEPH1 VSNL1 WDR18 WDR25 WFDC1 WNK4 WNT10A WNT7B WSCD1 WT1 XIRP2 XRCC1 YPEL4 ZCCHC12 ZMYND10 ZNF215 ZNF536 ZNF576
